Paper: PMC10806268 (part 138 of 167)
Source: Rummagene, which extracts columns of genes from supplementary tables. Genes are given as human symbols even where the study used another organism, and not in the table's order.

Column: mmc5.xlsx-h_all_v2022_1_Hs_symbols-Unnamed_743
Genes (217): ABCF3, ACOT1, ADGRD2, AGGF1, ANAPC5, APBA3, APH1A, APOLD1, AQP2, AR, ARF4, ARHGEF28, ARL1, ASXL2, ATM, ATP6V1E2, ATP7B, AVPR2, BMP7, BRCA1, CA2, CACNB2, CAMK4, CAPN3, CARD14, CAV1, CAV3, CCL1, CCL21, CCL3, CCL5, CCL8, CDC5L, CDK5R1, CHRNA9, CHST7, CNGB3, CNOT11, CPZ, DDR2, DIP2B, DOCK10, EDEM2, EIF3C, ENTPD7, ERO1B, ESRP1, EVA1A, EVX2, FIGNL1, FOXN1, FOXP3, GNL3L, GOLGA8B, GRHL3, HMGA2, HOXD13, HSD17B12, IL1R1, IL36R, IL6, ING3, INSM1, IQGAP1, IRF4, IST1, ITGB2, JUN, KCNIP4, KCNJ12, KIF1A, KITLG, KLC4, KRIT1, KRT15, KRT27, KRT5, LATS1, LEP, LHCGR, LIMA1, LIN28B, LIN7C, LMO2, LRRD1, LTBP4, MAN1A1, MCPH1, MEF2C, MIF, MLST8, MMAB, MOS, MRPS10, MRPS34, MT-ND6, MYBPC3, NAA10, NBR1, NDFIP1, NDUFA3, NELL1, NEMF, NGFR, NOTCH1, NOTCH2, NRL, NRP1, NRXN3, NTS, NUAK1, NUBP1, NUP62, ODAD2, OPN1MW2, OPRM1, OR2M7, PAFAH1B1, PALS1, PAX6, PCID2, PDGFC, PEG3, PFN2, PICK1, PIDD1, PIN1, PITPNM3, PKLR, PLEC, POLDIP3, PPP3CC, PRAMEF22, PRKAR1B, PRKCD, PTER, PTGIS, PTPRK, RAB11B, RAC1, RAD21L1, RAET1G, RBSN, RGS9BP, RHOBTB1, RHPN2, RNASE2, RNPC3, RNPEP, ROBO2, RORA, SCN8A, SECTM1, SEMA7A, SEPTIN14, SERINC4, SHISA2, SHISA6, SIMC1, SLC11A2, SLC12A4, SLC17A1, SLC27A1, SLC2A10, SMAD4, SMARCB1, SMARCD1, SMN1, SOCS1, SPDYE3, SRC, SRD5A2, STXBP1, TAF9, TBX5, TCIM, TET2, TFAP2B, TGFBR1, TGM2, TIGAR, TLR2, TMCO1, TMEM38B, TMEM63A, TMPRSS5, TNFRSF11A, TNKS, TNN, TOMM7, TP73, TRAF2, TRERF1, TRPC3, TSNAX, TYK2, UBE2B, UBE2E2, UNC119B, UPF3B, USP15, VCP, VEGFA, VHL, VPS35, WASHC2A, WNK1, WNT6, XCL1, XRCC2, YY1, ZFP36L2, ZFYVE28, ZNF334, ZNF793, ZNF862, ZP3

Column: mmc5.xlsx-h_all_v2022_1_Hs_symbols-Unnamed_744
Genes (214): ABCE1, ACLY, ACOT6, ACTN1, AKAP4, AKAP7, ANAPC7, AP5M1, APOL3, AQP3, ATP1B1, ATP6V1B1, AXIN1, BARD1, BBS7, BMF, BMP4, BOLL, BRCA1, BSG, C1QTNF12, C7, CALCA, CAMK4, CAMP, CCAR1, CCL2, CCL24, CCL7, CCN3, CCR2, CD8B, CD99, CDH22, CDK5RAP2, CEACAM16, CFC1, COXFA4, CRLS1, CUL5, CX3CL1, DDX56, DNAJA4, DPF3, DUSP22, DYNC2H1, EIF3D, ERFL, EZR, F11R, FAM174B, FAM20B, FGF18, FGF19, FHDC1, FKBPL, FOXJ2, FXYD1, GABBR2, GCM2, GNAT3, GOLPH3, GPAA1, HAUS6, HRH1, HROB, IL1RAP, IL6R, ING4, INPP5E, INSR, INSYN1, IRF5, ISL1, ISLR2, ITGB3, ITPRID2, JUNB, KAT2B, KCNJ11, KCNS1, KNSTRN, KRT16, KRT38, KTN1, LCE3A, LGALS3, LIPA, LOX, LOXL3, LRP2, MAG, MAP1A, MAP2K1, MAP3K10, MAP3K4, MBOAT4, MFSD2A, MRE11, MRPL17, MSGN1, MTX1, MYBPH, NEDD9, NEFL, NHP2, NKX3-2, NOTCH3, NR4A2, NRCAM, NRP1, NTSR1, OGDHL, OR1J1, OR2G6, OTX2, PAX8, PDE5A, PDE6G, PGAP3, PHOX2B, PIEZO1, PINK1, PKD1, PKM, PLA2G3, PLAA, PLXDC1, POLR2M, POU3F4, PPEF1, PPP2R1A, PPP3R1, PPP6C, PRAMEF15, PRKCD, PRKCE, PRMT2, PSEN1, PTDSS2, PTGS2, RAB17, RAB6C, RAP1A, RBMY1B, RDH11, RHBDF1, RHOB, RNASE3, ROM1, RPS29, RPS6, SCO1, SELP, SEPTIN7, SHANK3, SHFL, SHMT1, SIX4, SLC12A2, SLC15A1, SLC25A31, SLC34A1, SLC38A7, SLC39A4, SMAD3, SMARCC1, SMARCD2, SMC3, SMG7, SNX3, SPDYE2, SPOCK2, ST6GAL2, STC1, STX7, TBC1D22B, TBL1X, TBX10, TBX6, TENT4B, TFF2, TGFBR2, TIGAR, TLR3, TLR4, TMEM100, TMEM11, TRAF3, TRIB3, TRPC4, TRPC5, TRPM4, TRRAP, TSPEAR, TSPO, TSPY1, TTLL13, UBE2I, UBXN1, UBXN11, UPF3A, UQCC2, VDAC3, VEGFA, VEGFB, VPS25, WDR55, WNT7A, XRCC3, YWHAG, ZDHHC13, ZFYVE19, ZNF205

Column: mmc5.xlsx-h_all_v2022_1_Hs_symbols-Unnamed_745
Genes (215): ACSM3, ACTN2, ADAM9, AHI1, APEX1, AQP5, ARL6, ARNT, ARRB2, ARSB, ATM, ATOH1, ATP2B4, ATP2C2, ATP6V0A1, ATP6V1B2, AXIN1, BAX, BDKRB1, BEST2, BID, BMP6, BMPR1A, BOD1, BRAP, BRCA2, CACNA1D, CACNB4, CAMK2A, CCL11, CCL3, CCNJL, CDC16, CDC34, CDC50A, CDON, CFC1B, CHD7, CHMP7, CNOT8, CRACR2A, CXCL12, DCTN4, DEPDC1, DPEP2, DPF1, DRGX, EIF3F, ELOC, ELP6, EMC6, FBN3, FBXW7, FNIP1, FZD4, GNB2, GOLGA7B, GOLPH3, GPR137B, GREM2, HESX1, HMCES, HSD11B2, IL2RA, IL7R, INSRR, INTS8, IPO4, IRF6, ITGA1, ITGA8, ITGB4, JUND, KCNMA1, KDM3A, KIF24, KLK14, KRTAP4-4, LCE3B, LDB1, LGALS9, LGR4, LIPC, MAGEC2, MAP2K2, MAP3K11, MAP3K5, MAPK8IP1, MAPT, MARCHF5, MBTD1, MIP, MMUT, MYH1, NAT10, NCKIPSD, NDUFA5, NF1, NMT1, NOC3L, NOTCH4, NOTO, NPPA, NRL, NRXN1, NSUN3, NUMA1, NYAP2, OR10AC1, OR14A2, OR1B1, OR4F29, P2RX3, PAFAH1B2, PAPPA2, PEX3, PGA3, PHAX, PKP1, PLA2G1B, PLAAT1, POU4F1, PPP3R2, PREPL, PRG2, PRKAR2A, PRKCE, PRKCG, PSEN1, PSEN2, PSTPIP2, PTK2, PTPN6, PTPRR, RAB11A, RAP1B, RASL11A, RBM12B, RBM19, RHBDF1, RHOA, RNF207, RNF40, RORB, RUNX1, SALL4, SCTR, SELENOS, SEMA3F, SHISA6, SHMT2, SIX6, SKAP2, SLC12A5, SLC15A2, SLC19A3, SLC20A1, SLC4A4, SLC7A5, SMAD1, SMARCC2, SMARCD3, SMIM22, SMPD1, SMPD3, SPDYE21, SRF, SSH2, STEAP3, STXBP1, STYK1, SYCP1, TBXA2R, TEC, TFR2, TGFBR3, THOC3, THPO, THSD7B, TLR4, TLR9, TMBIM1, TMEM100, TOMM7, TRAF5, TRIM5, TRPC5, TRPV1, TSG101, TSPOAP1, TTK, TYRO3, UBE2Z, UGGT2, UMODL1, USP17L2, VCP, VEGFB, VEGFC, VIL1, WASF1, WDR24, WDR74, WDR77, WNK4, WNT7B, XKR5, XYLB, YWHAH, ZBP1, ZBTB7B, ZDHHC9, ZFAND2A, ZNF207, ZNF701

Column: mmc5.xlsx-h_all_v2022_1_Hs_symbols-Unnamed_746
Genes (218): ACOD1, ACTG1, AKAP12, ALMS1, ARHGEF7, ARL2, ASCL5, ATP2B4, ATP6AP1, ATP6V0C, ATP6V1F, ATXN3, AXIN2, BAG5, BAG6, BAK1, BAX, BICD1, BLMH, BRAF, C1QTNF12, CAMK2B, CCIN, CCL13, CCL3L1, CCNA2, CCNB2, CDCA3, CEP85L, CHAF1B, CHRD, CLN6, CNGB3, CRBN, CRIPTO, CWC25, CX3CL1, CXCL8, DCAF6, DELE1, DENND4C, DNAJB12, EAF2, EIF3G, EIF5A2, ELOB, EZR, FAM8A1, FASLG, FBXW7, FGFBP1, FOXP3, FZD8, GALNT13, GPATCH3, GPR68, HES1, HMBOX1, HSD17B1, IER3IP1, IL33, ING2, IQGAP1, IRAK1, IRF7, ITGA4, ITGB5, KAT2B, KCNA5, KCNMB1, KLF10, KLHL1, KMT2A, KMT5C, KRT13, LCE3C, LGR4, LHX1, LIPF, LMO1, LRRC26, LRRC52, LRSAM1, LTBR, MAK, MAP2K3, MARCO, MCIDAS, MED1, MEN1, MFN2, MRPL43, MRPS14, MSMO1, MUTYH, MYH2, NDE1, NDST3, NDUFA6, NEFL, NEK1, NF2, NGLY1, NHERF4, NHLRC1, NOD2, NOTCH1, NPAS1, NPY5R, NRTN, NTN1, OGFOD1, OR13H1, OR2A25, OTX1, OXSR1, P2RX4, PAFAH1B3, PAN2, PCARE, PDGFA, PEF1, PER1, PGA4, PHLDA2, PIM3, PLAT, PLK1, PODXL, POU4F2, PPIC, PRKACA, PRKAR2B, PRPF40A, PSMB10, PSMD4, PSTPIP1, PTAFR, PTK2, RAB41, RAD1, RAP2B, RBM38, RILP, RP1, RRAGC, RYR1, SARNP, SAYSD1, SCG2, SCIN, SELENOS, SERPINB12, SHANK3, SKA2, SLC11A1, SLC17A1, SLC20A2, SLC23A2, SLC25A21, SLC30A3, SLC38A1, SLC44A2, SLC47A1, SLC7A1, SLIT1, SMAD2, SMAD7, SMARCD1, SMARCE1, SMOC2, SMPD2, SOX17, SPATA31A3, SPDYE5, STIM1, SUDS3, SULT1A3, SYCE3, TAF4, TBX3, TFRC, TGFB1, TH, TLR10, TMEM129, TMEM79, TNF, TNFRSF14, TNFRSF19, TOMM40L, TRAF6, TRIM36, TRPC6, TTYH3, TXNDC12, UBA52, VEGFC, VGF, VIPR1, VPS11, VPS37B, VRK1, VWC2L, WEE2, WFS1, WNK3, WNT8A, XKR9, ZCCHC13, ZCCHC3, ZFAND3, ZFP36, ZMIZ1, ZNF106, ZNF805, ZNF808, ZNF83

Column: mmc5.xlsx-h_all_v2022_1_Hs_symbols-Unnamed_747
Genes (219): ACP3, AFDN, ANGEL2, AQP1, ARF1, ARHGAP24, ARHGEF7, ARL3, ARL5C, ASPH, B2M, BCAS3, BCL11A, BIK, BMP5, BMPR1A, BMPR2, BRAP, BRME1, BSG, BTK, CA2, CAMK2N1, CAMK4, CAND1, CARTPT, CCL24, CCL4, CCNA1, CCNE2, CD19, CDK11A, CDKL5, CELF4, CENPS, CHMP6, CHRDL1, CIRSR, COL25A1, COP1, CPAP, CRIPTO3, CSGALNACT1, CTDSP1, DCLRE1C, DGKD, DNAJA3, DOCK7, DOLPP1, DYRK3, EIF3H, ELP2, FATE1, GNG12, GOLGA7, GPR15LG, GPSM3, HAUS7, HES3, HES5, HNF1B, HSBP1, HSD17B3, IFNG, IGF1R, IL2RB, INHBB, IQGAP1, IRS1, ITGA5, ITGA6, ITGB6, KANSL3, KCNQ1, KEAP1, KIF14, KRT9, LAMP1, LIF, LNPEP, LPL, LTF, MACROH2A2, MAP1A, MAP2K4, MAP2K5, MAP4K4, MAP7, MBL2, MCOLN3, MCTP2, METTL21A, MFSD1, MGAT5, MICALL2, MKLN1, MLST8, MYH3, MYOC, NDEL1, NDUFA7, NEK2, NEO1, NFATC4, NFKBID, NOD2, NPAT, NPC1, NR4A2, NRP1, NSD2, NSUN2, NTF3, NUP43, NUP62CL, OOEP, OPRD1, OR13J1, OR6B2, OTX2, OVOL2, P2RX7, PABPN1L, PAFAH2, PALS1, PCID2, PCIF1, PCNA, PDE4D, PEX14, PIGP, PJVK, PMAIP1, PMP22, POU4F3, PPID, PPP3CB, PPP4R3A, PPP6C, PRKCI, PSMB11, PSMB4, PTN, PTPN11, RAB7A, RARRES2, RASSF5, RBM8A, RIMBP3B, RIPK1, RIPK2, RNASE6, RNF148, RNF207, RORA, RPE65, RPTOR, RRN3, RTP3, RYR2, SCD, SDC4, SELENON, SERPINB11, SERPINE2, SFTPB, SH3GL1, SHANK1, SIRT6, SLC23A1, SLC30A6, SLC34A1, SLC44A4, SLC6A20, SLN, SMAD3, SMARCC1, SMARCD2, SMC1A, SNCA, SOD1, SPATA31A5, SPSB4, STX19, STX1A, STX7, TAF4B, TCAP, TENT5A, TGFB1, TGFB2, THBD, TIAM1, TICAM2, TMEM175, TMSB4X, TNFAIP6, TNMD, TPTE2, TREM2, TRIM56, TRPM2, TSG101, TSSK3, TUBA1A, TUBB8, TWSG1, TYROBP, VIPR2, VLDLR, VNN1, VWF, WEE1, WNT8B, WWC3, XRCC5, ZCRB1, ZNF415, ZP3

Column: mmc5.xlsx-h_all_v2022_1_Hs_symbols-Unnamed_748
Genes (212): ACHE, ACOT13, ACP4, ADAM9, ADAMTS12, ALKBH5, ANTKMT, AR, ARHGAP1, ARID1A, ATG10, ATP2B4, ATP5F1B, ATP6V1C1, ATP7A, ATRX, AUNIP, BAD, BBS4, BCL10, BCR, BIRC2, BMAL1, BMPR2, BRK1, BTG2, C1QBP, C8A, CACNA2D1, CACNA2D3, CAMK2D, CAMSAP3, CAPN2, CAPRIN1, CAV3, CCL5, CCM2, CCNB1, CD46, CDC16, CDC42, CEACAM1, CFAP410, CHMP4C, CHRDL2, CPLX3, CRIPTO, CTDP1, CXCL10, DDRGK1, EAPP, EIF3I, EIPR1, ENO4, ENTPD7, EXOSC3, EXOSC6, FERMT1, FOXD4L4, FOXJ2, GNPTAB, GRXCR1, HAVCR2, HELT, HES6, HHIP, HMGN3, HSD17B4, IFRD1, IGF2R, IL10, IL2RG, IL33, IRAK2, ITGAM, ITGB7, JPH1, KCNS2, KEL, KHK, KIF13A, KITLG, KMT5B, KNDC1, KRT20, LIFR, LILRA5, LIN28B, LMOD2, LOX, LRIG2, LRP1, LRRC49, MACROH2A1, MAML2, MAP1B, MAP2K4, MAP2K6, MC4R, MCPH1, MMP8, MPHOSPH8, MSN, MUC15, MYH4, MYOT, NCBP1, NCBP3, NCF1, NDUFA8, NEK3, NF1, NFE2L2, NOD2, NPM1, NRP1, NTF4, NUCKS1, OCRL, OR2H2, OSBP, OVOL1, P2RY1, PAPLN, PAQR8, PAX8, PCYOX1, PDGFB, PFDN5, PHF20, PIWIL3, PKIA, PLCG2, PML, PPBP, PPP1R11, PPP3CA, PRC1, PRKCD, PRKCQ, PTN, QPCTL, QRSL1, RAP2C, RGN, RGPD5, RHOG, RHOT2, RORB, RPL38, RPRD1B, RYR3, SAR1B, SDC1, SDC2, SEC14L1, SET, SF3B5, SFTPC, SGTA, SH3GL2, SHARPIN, SLC12A6, SLC20A1, SLC2A10, SMAD4, SMARCD3, SNAI2, SNCAIP, SNTG1, SOBP, SOD2, SOX4, ST6GAL1, STX1A, SUMF1, SVIL, SYNGAP1, SYNJ2BP, TACR1, TARBP2, TEK, TGFB2, TGFB3, THBS1, THRAP3, TMBIM1, TNF, TNFRSF11A, TNNC1, TRABD2B, TRAPPC9, TRIM25, TSC1, TSPY9, TTC21B, TUBB2B, TUBB6, TXK, UGGT1, USP17L2, VANGL2, VMA22, VPS11, VPS13C, VSIG8, VTN, WFS1, WNT10B, WNT9A, YEATS2, ZFHX2

Column: mmc5.xlsx-h_all_v2022_1_Hs_symbols-Unnamed_749
Genes (212): ABHD17A, ACADL, AFDN, AGPAT2, ALS2, AMBRA1, ANKRD39, ANO1, AP3D1, ARG1, ARGFX, ARRB2, ATP1A1, ATP1A2, ATP2A1, ATP2B2, ATP6V1E1, ATP8B1, BCAR1, BCL2L1, BCOR, BMP6, BOLL, BTG2, C1GALT1, C1QBP, C8B, CACNB2, CARD9, CCL7, CCNB1, CCNC, CCT6A, CD180, CDC20, CDKAL1, CENPS, CFLAR, CINP, CKMT1A, CLCF1, COPS7B, CPLANE2, CXCL12, CXCR4, DCP1A, DNAJB9, DOC2A, DUSP11, EAF2, ECSCR, EIF3J, EPX, FBLIM1, FERRY3, FEZF1, FGFRL1, FIS1, FMN2, GMNC, GPX5, HDAC8, HSF1, IGF1, IGF1R, IL10RA, IL4R, INIP, INO80, INS, IRS1, ISL1, ITCH, ITGAV, ITGB8, JAM3, KCNE2, KCNH6, KCNS3, KIF9, KLF9, KLHL25, KLK1, KRT27, KXD1, KYAT1, LAMP1, LCP1, LHX1, LIG4, LPL, LRP2, LUC7L, MAFA, MAP2, MAP2K7, MCC, MED8, MESP1, MICALL1, MIF, MMP9, MST1R, MYH6, MYO1B, NALF1, NDUFA1, NDUFA9, NFKBIA, NHERF1, NLGN3, NLRP2, NMI, NOL3, NOX5, NPPC, NUAK2, OAS1, OMP, OOEP, OR13C2, OR52K1, OSM, P2RY2, PDF, PELO, PIAS1, PIK3R3, PKIB, PLEC, PNPLA8, PPP3CB, PPP3R1, PPT2, PRB3, PRKAA1, PRKCZ, PRKRIP1, PSENEN, PTCH1, PTPN13, RAB34, RAD51B, RAMAC, RAPGEF2, RBPJ, RELA, RHBDD1, RHOB, RNFT1, RORC, RPL38, RTN4RL2, S100A8, SCN3B, SCP2, SDC4, SELE, SFRP1, SFTPD, SH3GL3, SHH, SLC20A2, SLC25A14, SLC35F2, SMARCA2, SMARCE1, SNAP25, SORBS2, SOS1, SPTLC3, SRP9, SSNA1, ST3GAL2, ST6GALNAC1, STXBP1, SUDS3, SYN1, TAFAZZIN, TBPL1, TCTN2, TENT5C, TF, TGFB1I1, TGFBR2, THOC1, TLR10, TLR2, TNFAIP3, TNFRSF14, TNNT2, TRRAP, TSPO, TSPY3, TTC3, TTC7A, TYMS, UBE2J1, UBE2L6, USP14, USP28, WNT1, WNT9B, WT1, XPC, XRCC5, ZDHHC7, ZEB1, ZFHX2, ZKSCAN7, ZNF207, ZNF830

Column: mmc5.xlsx-h_all_v2022_1_Hs_symbols-Unnamed_750
Genes (212): ABHD4, ACSM2B, ADCY10, ADCY5, AGRP, ALDH8A1, ALKBH4, AMBRA1, ANGPTL6, AP3B1, APOL1, AR, ARHGAP1, ARHGEF40, ARRDC1, ATP1A2, ATP2A2, ATP7A, AXIN2, BAP1, BBS4, BBS7, BCL10, BEX1, BMF, BTG1, C8G, CA4, CACNB3, CAMK2G, CANX, CC2D1A, CCL8, CCND2, CD177, CDK16, CDK5R1, CLDN22, CNTF, CRTC3, CSDE1, DCLRE1B, DIXDC1, DNAJA3, DPRX, DSCAM, EIF4G3, ERAP2, ERBIN, EXOSC5, EXOSC9, FAM110C, FOXI2, FSD1, FZD5, GDF3, GPR142, GRAMD1C, HDAC3, HERC2, HSF2, HSPA1A, IGF2, IK, IL10RB, IL6, INSIG1, INSIG2, IPO5, ITGA2, ITGB1, ITSN1, JAG2, KCTD10, KIF2A, KLK2, KRT38, LEP, LIMS1, LIPG, LRP5, LRP6, LRRC4C, LYN, MAFA, MAP1LC3A, MAP3K10, MAP4, MCL1, MDK, MEAF6, MIDN, MLST8, MMP2, MNAT1, MOB3B, MSN, MT3, MYH7, MYNN, NCAPG2, NDUFA10, NDUFA2, NF2, NFRKB, NR2E1, NTRK1, NUP85, OPA1, OR1L6, OR52I1, OR5T3, P2RX7, P2RY4, PAM, PAX8, PDCD5, PDE7A, PDGFRA, PDXK, PHB1, PIN1, PIP4K2B, PKIA, PLAA, POU5F1B, PPP3CC, PRCP, PRF1, PRKAB1, PRKCE, PRKCQ, PRKDC, PRLR, PRPF40A, PSKH1, PTAFR, PTBP3, PTEN, PTPRB, RAB5A, RALA, RBM22, RIMS2, RIPK2, RNASE2, RNF208, RPL41, RPP25, RPS27, RPS6KA1, RPSA, S100A9, SACK1G, SDCBP, SEMA3F, SEMA4A, SFPQ, SHARPIN, SHH, SIGLEC1, SLC22A1, SLC25A32, SLC8A2, SLFN11, SMAD1, SMAD5, SMARCA4, SNCA, SOS2, SPAG16, SPAG6, SPATA31C1, SSH1, SUMO1, SUMO2, SVIL, TACR3, TAGLN, TANGO6, TBX3, TFPI, THBS1, THPO, TIMP1, TLR1, TLR2, TMEM165, TMIGD1, TNFRSF1A, TNFSF15, TNN, TOR4A, TPR, TRAPPC9, TRIM56, TRIM72, TSPY4, TUBA1C, UBE3A, USP10, UVSSA, WNT3A, WNT5A, XCL1, XRCC2, YBX1, YY1, ZBTB7B, ZC3H8, ZDHHC18, ZFP36L1

Column: mmc5.xlsx-h_all_v2022_1_Hs_symbols-Unnamed_751
Genes (213): ACSM3, ACTN3, ANKRD27, ARF6, ARNT, ASTL, ATP1A3, BAK1, BAP1, BMP7, BRD9, BSX, CACNB4, CAPN2, CASP1, CAV1, CCDC14, CCDC88A, CCL11, CCNE1, CD200, CDC7, CDK5R2, CHCHD2, CHD7, CHMP6, CHMP7, CLDN5, CLSTN3, CPLANE2, CRHBP, CXCL12, CYRIB, DDX54, DHX33, DPEP2, DUS2, DUXA, EIF6, EMC7, ERBIN, EVI5, EXOSC10, FOXK2, FOXL2, FTMT, GADD45GIP1, GIGYF1, GINS3, GMPPA, GMPR2, GNPTG, GPRC5C, HCN1, HES2, HGS, HSBP1, HSD17B12, HSF4, HSPA1B, IFT56, IL12A, IL6R, IMMP2L, ISL1, ITGB2, JAK1, KDM3A, KIF20B, KIF5B, KIFC2, KLF11, KLF7, KLKB1, KRT37, KSR1, LARP6, LBP, LEPR, LMNB1, LMNB2, LRPAP1, LTA4H, MAP3K11, MAP6, MAPK1, MARCHF7, MCRIP1, MDM2, MEF2C, MINPP1, MLST8, MTCP1, MTM1, MUC17, MXRA8, MYH8, NCBP2L, NDUFA3, NDUFAB1, NFE2L2, NGF, NLRP2, NPTX1, NR4A2, NSD3, NTRK2, OAS3, OPHN1, OR11H7, OR51D1, OR5C1, OSGIN2, P2RY1, P2RY6, PARP14, PCK1, PDE8A, PDLIM2, PDX1, PGAM4, PIK3CD, PIP4K2C, PITPNM1, PITX1, PKIA, PKIB, PLA2G2F, PLAT, PNN, PNPT1, PPID, PRG2, PRKD1, PRKG1, PRNP, PSMG1, PTEN, PTPRC, RAB29, RARA, RBX1, RCN3, RDH8, RETSAT, RGN, RHOA, RHOC, RNASE3, RPAIN, RPS29, RS1, SCG2, SCIN, SEL1L, SFRP1, SFRP2, SH3GL1, SHC4, SHTN1, SIM1, SLC22A2, SLC39A9, SLC7A5, SLURP1, SMAD2, SMAD6, SMOC2, SMPD3, SNTA1, SOCS6, SOX2, SOX4, SOX6, SPRTN, SYK, TAF1, TAF3, TAS2R42, TBCA, TCF21, TFR2, THBS4, TIE1, TIMP2, TLR2, TLR4, TLR9, TMEM100, TMEM165, TMEM214, TNFRSF18, TNFRSF1B, TNFSF18, TRH, TRPM4, TRRAP, TSPY8, TUT7, UBE2N, UCN, USP17L24, WFDC8, WIZ, WNT11, XCL2, XRCC3, YJU2, YWHAZ, ZFP36L2, ZNF230, ZNF335, ZNF395

Column: mmc5.xlsx-h_all_v2022_1_Hs_symbols-Unnamed_752
Genes (212): ACER3, ALMS1, APOM, APTX, ARAF, ARF6, ARHGEF5, ASH1L, ATP12A, ATP2A3, BMI1, BPY2B, BTRC, C9, CACNA1G, CASP1, CAT, CAV1, CCAR2, CCL13, CCT3, CD44, CDC45, CDC7, CHMP5, CILP, CNNM2, CNTLN, CNTN4, COXFA4, CPNE5, CRIPTO, CRLF1, CYB5R4, CYSLTR1, DNAJC1, DPP9, DUS3L, DYNC2I2, EEA1, ELOVL4, EMILIN2, ERRFI1, EXO5, FAM110C, FNDC1, FZD5, GAL, GAL3ST2, GPX1, H2BC11, H6PD, HAUS3, HDAC3, HSPA1A, HSPA8, IGFBP5, IL12B, IL6ST, ILDR2, INCENP, ING4, IRAK1, ITCH, ITGA5, JAK2, KANSL2, KCNE2, KCTD10, KIF11, KLK3, KMT2A, KNG1, KRT36, LBR, LDLR, LGALS3, LIN28A, LMNA, LTBP1, LTBP3, LTBR, LY6D, MAP1LC3B2, MAPK1, MAPK3, MAPT, MCU, MEFV, MEIKIN, MESP1, MMP12, MRE11, MTMR4, MUC1, MUC3A, MYH9, MYO1F, NDC1, NDUFB1, NEURL1, NEUROG3, NFIB, NGFR, NME8, NMNAT3, NOD2, NSDHL, NSUN5, NTRK3, OGG1, ONECUT3, OPRD1, OR11H4, OR1K1, ORMDL1, P2RY11, P2RY6, PABPC4, PAGR1, PELI1, PHLDB2, PICALM, PINK1, PKP1, PLCB3, PLXNA3, POLR3B, POU6F1, PPP3R1, PPT1, PRDM14, PRKACA, PRKAG1, PRKAR1A, PRKCG, PRKCSH, PRKD1, PROX1, PTGIS, PTPRH, RAB7A, RAB8A, RAD9A, RARB, RHBDF2, RNF43, ROCK1, RRM2, RYK, SCN7A, SCX, SEPTIN4, SFRP2, SH3GL2, SHC1, SHMT1, SIM2, SLC11A1, SLC22A4, SLC38A1, SLC6A20, SMAD3, SMAD7, SMARCC1, SNPH, SOCS3, SOX12, SOX4, SPHK1, SPMIP10, SPOP, SRI, SRRT, SSB, STAB2, TACR1, TAF2, TBCC, TCP11, TFRC, THSD1, THY1, TIMP3, TIMP4, TLR3, TMF1, TNF, TNFRSF11A, TNKS, TNN, TP53, TRAF4, TREM2, TRIP12, TRMT10C, UBQLN4, UCN, UMOD, UNC5C, USP17L5, VCPIP1, VPS25, XRCC5, YWHAE, ZACN, ZFP36, ZFP91, ZNF222, ZNF304, ZNF880, ZW10

Column: mmc5.xlsx-h_all_v2022_1_Hs_symbols-Unnamed_753
Genes (215): ABHD6, ACOT1, ACSS2, ACTL6A, ACTN1, ADGRB3, ADIPOR2, ADPGK, AGPAT3, AIP, ALKBH1, APOA1, ATP1A4, BAIAP2L1, BCL11A, BDNF, BMI1, BMP8B, BORA, BPY2C, BUB3, CARD9, CASP4, CASP8, CASP8AP2, CATSPERB, CBLB, CCL14, CCN1, CCND3, CCNF, CHD7, CHRNA9, CLEC7A, CLIP1, CNNM2, CRLF3, CSRNP1, CXCR2, DDRGK1, DDX60, DHH, DNAJB1, DTL, DYNC1LI1, EIF4A3, FEZ2, FEZF1, FIBIN, FRMD8, FSCB, FSTL1, FURIN, FYCO1, FZD4, GABRQ, GLIS2, GPR141, H2AC12, H2BC15, HAMP, HPF1, IGHMBP2, IGL, IL12RB1, ING1, IRF3, ITGAM, ITGB2, ITPKB, JAK3, KIFC1, KLC1, KLF10, KLF5, KMT5B, KRTAP24-1, LALBA, LATS1, LEP, LGALS1, LGALS9, LGMN, LMO1, LMO3, LTBP2, LTF, LUM, MAF, MAP3K14, MAPK11, MAPK3, MARK1, MARVELD3, MEIS1, MIA2, MLLT1, MMP14, MON1A, MRNIP, MRPS22, MTA1, MUSK, MYH10, NAGPA, NDC1, NDUFA5, NDUFB2, NGFR, NINJ1, NIPA2, NOP58, NOX4, NSF, NSUN2, NTN3, NUMB, OPRK1, OR13A1, OR52A5, ORMDL3, P2RY12, PARVA, PAX1, PCYOX1L, PHF21A, PKN1, PLA2G4C, PLAGL1, PLIN5, PODXL, POFUT3, POLR2D, PPARA, PPP3R2, PRDX6, PRKACB, PRKAR1A, PTPRJ, RAB7A, RAD17, RARG, RBM22, RCC2, RHOA, RHOG, RHOJ, RPS21, RYR1, SCNN1A, SCX, SELE, SEMA3F, SEMA5A, SF3B5, SH3GL3, SHFL, SHMT2, SLC22A5, SLC25A22, SLC3A1, SLC4A1, SLF2, SMAD4, SMARCD1, SOX9, SP3, SPANXB1, SPOP, SRSF6, STAB2, STAC, STMN1, STX7, TAF7, TARBP2, TBCD, TCL1B, TEK, TENT4B, TESK1, TGFA, TIMM29, TIMP4, TLR2, TLR4, TNF, TNFRSF10B, TNFRSF1B, TPR, TREM2, TRIM37, TRIM49D2, TRIP4, TRPC3, TRPM7, TTC19, TUBB8B, TXNL4B, UFD1, UTRN, VCL, WASF1, WASL, WDR55, YES1, ZBTB21, ZC3H12A, ZFP36L1, ZFP37, ZMIZ1, ZNF207, ZNF221, ZNF302, ZNF772

Column: mmc5.xlsx-h_all_v2022_1_Hs_symbols-Unnamed_754
Genes (214): ACOT6, ACTG1, AGPAT4, ALKBH7, ANGPTL4, ANKH, ANTXR1, APRT, AQP1, ARAF, AREG, ARFGAP1, ARRB2, ATP6V0D1, AURKB, AZU1, BAIAP2L1, BCL11A, BEST2, BMAL1, BMPR1A, BTBD7, BTG2, C15orf62, C1QBP, C1orf35, CADPS, CASP3, CC2D1A, CCDC154, CCL15, CCNE1, CDH23, CDKL2, CEP72, CFAP69, CHCHD3, CHD7, CLSTN2, CMAS, COLEC11, CRNKL1, CRNN, DBNDD2, DLG5, DTNBP1, DYNLL1, ECHDC3, ENPP1, FEZ1, GBA2, GEMIN8, GGNBP2, GPR173, GUSB, H2BC12, HELT, HERC5, HHIP, HIF1AN, HTR2A, IGLL1, IL12RB2, IMPACT, INA, ING2, INO80B, IRF7, ISL2, ITPR1, JAM3, JUN, KBTBD7, KIF16B, KIF25, KLHL22, KLHL25, KLHL6, KRTAP27-1, L1CAM, LAMA2, LEPR, LGALS3, LHCGR, LILRA5, LMX1A, LRFN4, LRRC46, LRRC52, LTBP3, LYAR, LYN, LYRM7, MAFG, MAP2K5, MAPK8, MBP, MCTP1, MEIS2, MIPEP, MLLT6, MOG, MSH2, MTARC1, MVB12A, MYB, MYBL2, MYH11, NDE1, NDUFA6, NDUFB3, NHLRC3, NIBAN2, NINJ1, NKRF, NKX2-2, NLGN3, NME1, NR1H2, NUMA1, OPRL1, OR2A5, OR51B6, OR5H6, ORC2, PAK1, PAX2, PBX1, PCSK6, PDE9A, PER2, PHF5A, PIH1D1, PLA2G10, PLD1, PLET1, POGLUT1, POLR2G, POLR3B, POLR3E, POMGNT2, PPARD, PPM1F, PRAMEF4, PRKAR1B, PSMD1, PTGIS, PTH, PTPRC, PTPRO, PXK, RAD21, RARRES2, RELN, RFPL4AL1, RHOB, RIMS3, ROR1, RPS28, RPS7, RUNX2, RXRA, RYR2, S100A7, SART1, SCNN1B, SERPINH1, SFPQ, SHC1, SHH, SLC11A1, SLC39A10, SLC4A1, SLCO5A1, SLN, SMARCD1, SMO, SNAI3, SOX12, SPAG16, SPAG9, SPANXA2, SPG11, SPI1, STIM1, SYVN1, TAL1, TARS1, TAT, TBC1D24, TBCE, TERT, TFAP2C, TGFB1, TLR4, TMEM203, TMEM63B, TMF1, TNFAIP2, TNFRSF10A, TNFSF10, TP73, TRAF1, TRPM2, UCK1, VDAC1, VEGFA, WASL, ZBTB14, ZDHHC2, ZFP36L2, ZNF16, ZNF233, ZNF395

Column: mmc5.xlsx-h_all_v2022_1_Hs_symbols-Unnamed_755
Genes (209): ABCC8, ACHE, ACTC1, ANTKMT, APBB1IP, APOA2, ARAP3, ATG16L2, ATP1B2, AURKA, BAD, BANK1, BAX, BICD1, BMAL1, BMPR1B, BPGM, CAPRIN1, CASP2, CASP8, CCNK, CCNP, CD200, CDC123, CDHR2, CDK5RAP2, CEP97, CHST11, CNOT9, CSF1, CTTNBP2, DCLRE1B, DNAJA3, DNAJC10, DYTN, EFCAB7, EIF3E, FBXO30, FCHSD2, FGD3, FOXN2, FZR1, GAREM1, GGNBP2, GNG2, GPATCH4, GPR135, GPRC5A, GSDMD, GSTO1, H2BC12L, HAP1, HDAC8, HYAL3, IER5, IGSF1, IKBKB, IL13, IL20, IL9R, INTS11, INTS13, IRS2, ISL1, ITGB3, JAG2, JKAMP, JUNB, KBTBD7, KCNA5, KIF22, KPNA3, KRT75, KRTAP3-3, LEF1, LGALS3, LHB, LIF, LRP2, LYN, M6PR, MAG, MAP2K6, MAP3K1, MAP3K12, MAPK13, MAPK9, MCF2, MESP1, MEX3D, MICAL2, MIS12, MMP9, MOAP1, MORN2, MRPS25, MSH4, MYC, MYH3, MYL1, NCLN, NDUFA7, NDUFB4, NKX6-1, NME2, NOG, NR2E1, NR2F2, NUCKS1, NUP133, NUP214, NUP88, OPA1, OPRM1, OR51M1, OR52E1, OVOL1, PARVA, PARVG, PAX3, PC, PCSK1, PDZK1, PGLYRP1, PHOX2A, PIP4K2C, PLCH2, PLD2, PLK1, PPARG, PPT1, PRAMEF33, PRKACA, PRKAG1, PRKAR1B, PRNP, PRTN3, PSAP, PTHLH, PTK2, PTPRK, PTTG1, RAB20, RAD23A, RAPGEF2, RARS2, RBBP6, RBPJ, RECK, RIPK1, RIPOR1, RND3, RNF213, ROR2, RPL23, RXRB, S100A8, SALL1, SCIMP, SCNN1D, SELENOO, SEMA4A, SEMA4G, SERPINA6, SERPING1, SFXN3, SIDT1, SLC41A3, SLC5A5, SMAD7, SMARCC1, SMARCD3, SNAI1, SPI1, ST6GAL1, STARD13, STIL, SULF2, TAF11L2, TBCD, TBXA2R, TFAP2B, TGFB3, TLR3, TMEM25, TNF, TNFRSF1A, TNFSF11, TPH1, TRAF2, TRAPPC1, TRIM24, TRIM52, TSG101, TTC19, TUBA1A, UBA3, UBA52, VAV1, VDR, VIL1, WDR11, WIPF3, WLS, YIPF4, ZNF235, ZNF253, ZNF3, ZNF622

Column: mmc5.xlsx-h_all_v2022_1_Hs_symbols-Unnamed_756
Genes (213): ACTA1, ADGRB1, AFDN, AIFM1, AIMP1, AKAP6, ANAPC11, APOA4, ARRB1, ARV1, ATG9A, ATP6V1G2, AZU1, BCL11B, BFAR, BGLAP, BMPR2, BNIP3, BPIFB3, C1QTNF8, CACNB4, CASP3, CASTOR1, CBLN1, CCDC120, CCL16, CD1D, CDC40, CHFR, CHMP4C, CHMP6, CLDN11, COL27A1, COPZ2, COX19, CSF2, CTDSP1, DAZ3, DDR1, DDRGK1, DNAI2, EIF2B4, EIF6, EIPR1, EPS8L1, EZR, FAS, FCHSD1, FGF18, GAP43, GDAP1, GDF6, GEMIN2, GLB1, GNG5, GNPTG, GRHL2, GRID2IP, HNF1B, IFT122, IGFL1, IL10RA, IL1A, ILK, INF2, ITCH, ITPR1, JAK2, JUND, KBTBD6, KCTD5, KPNB1, KREMEN1, KRT1, LACRT, LGALS3BP, LHCGR, LLGL2, LMX1B, LPCAT1, LPIN2, LRP6, LRRC8A, LYN, MAG, MAN2A1, MAP2K1, MAP3K6, MBD3, MDK, MEIOSIN, MFAP4, MKS1, MNAT1, MPL, MRPL16, MSH5, MYH6, MYH9, MYL2, MYO18A, NABP1, NCAPG, NDUFA12, NDUFA8, NDUFB5, NFKBIZ, NKX1-1, NKX6-1, NLRP2, NME2, NME3, NR1I2, NR2F2, NR4A2, NUP133, NUP98, OPRK1, OR51Q1, OR5H2, OXR1, PA2G4, PAK1, PAK2, PAX4, PBK, PCCA, PDGFC, PDLIM1, PDX1, PHAX, PLPPR4, PRAMEF19, PRKACB, PRKAR1A, PRKAR1B, PRKAR2A, PRKDC, PRL, PROK1, PROP1, PSD, PTAFR, PTGS2, PTH1R, RAB11A, RAD51, RBBP8, RILPL1, RIMS2, RNF135, RPS6KL1, RUNX1, RXRG, S100A9, S1PR4, SCN3B, SCNN1G, SFTPB, SIAH1, SLC25A28, SLC66A1, SLC8B1, SMO, SMURF2, SNAP25, SOCS5, SPDYE3, SPEF2, SPN, SPPL2A, SPPL2B, SPTBN4, SRGAP2C, SS18L2, SSU72, STAM, STYX, SURF1, TAFA1, TBX5, TCOF1, TERF1, TEX10, TGFB2, TGFBR1, THG1L, TLR4, TLR5, TMEM175, TMF1, TNFAIP1, TNFRSF1B, TNMD, TRABD2B, TRAF3, TRAF6, TRPV6, TYRO3, UBA5, UBB, UBE4A, USP14, USP44, USP53, UXT, VAV2, VIP, VPS16, VPS35, VSX2, ZFAND1, ZNF8

Column: mmc5.xlsx-h_all_v2022_1_Hs_symbols-Unnamed_757
Genes (208): ACTN2, ALG1, ARK2C, ASIC4, ATG12, ATG5, ATOH8, ATP8B4, AURKAIP1, AVP, B4GALT2, BARD1, BCL7C, BEST1, BOD1, BRSK2, C1QA, C1QTNF12, CACTIN, CALCR, CALM1, CAPN8, CARD11, CASP5, CCL17, CCNF, CHCHD6, CHPT1, CLDN1, CLEC7A, CLXN, CNBP, CSF3, DAZ2, DCTN5, DMAC1, DTNBP1, EIF2B3, EIF4H, EVPLL, EZR, FBXW5, FGF17, FOXJ2, GAREM1, GRPEL1, H3C13, IARS1, IL10RB, IL15, IL1B, IL1R1, INAVA, INSR, INTS9, IPO5, IRF1, ITGB1BP1, ITK, JAK2, JAK3, JUP, KITLG, KLHL12, KLHL25, KNOP1, KRT5, LAMA2, LCE1A, LCE1D, LEP, LGALS9, LHFPL4, LHX1, LLGL1, LOC102723407, LONP1, LRP5, LRP8, LRRC14, MAN2A1, MAP1B, MAP2K2, MARCKS, MARF1, MECP2, METTL4, MGARP, MICALL2, MIS12, MMP12, MPHOSPH8, MPZ, MRE11, MST1R, MTMR9, MTUS1, MYH7, MYL3, NDUFA9, NDUFB6, NICN1, NIN, NKRF, NLRP12, NME4, NODAL, NPLOC4, NR2F6, NSMCE3, NSUN2, OAZ1, OPRL1, OR4K5, OR51I1, OTX2, P2RY12, P3H1, PAK2, PARL, PARP16, PARP9, PARVA, PAX5, PCCB, PCGF6, PEX1, PHLDB2, PIGP, PLG, PLXNA4, PML, POP5, PPP1R12A, PRAMEF20, PRKAR1A, PRKAR2A, PRKAR2B, PRKCZ, PRKN, PRNP, PROX1, PSAP, PSEN1, PSMB9, PTEN, PTPN9, RAD51C, RGN, RGS7BP, RUNX3, S100A11, S100A2, SCG5, SCLY, SCN5A, SCO1, SDK2, SEMA4A, SEMA4C, SEPTIN11, SERINC1, SERPING1, SIAH2, SIX1, SLC10A3, SLC38A2, SLC41A3, SLC49A4, SMAD6, SMARCAL1, SNAI2, SNCA, SNX4, SPATA7, SPDL1, SPDYE2, SPTA1, SQSTM1, ST3GAL1, SUPV3L1, SV2B, TCAP, TCF21, TEK, TGFA, TGFBR1, TGFBR2, THBS1, TLN1, TLR1, TLR7, TNF, TNFAIP3, TPD52, TRAF5, TRAPPC6A, TRPC5, TRPT1, TRPV5, TTN, UBB, UBC, UBXN8, ULK2, VAMP2, ZDHHC6, ZNF181

Column: mmc5.xlsx-h_all_v2022_1_Hs_symbols-Unnamed_758
Genes (209): ACOX1, ACVR1, ADCY6, APOB, AQP2, ARHGEF5, ARRB2, ASIC1, ATAT1, ATP2A1, ATP6V0A1, BAX, BCL11B, BCL7B, BMP6, BOLL, C1QA, CABP5, CALY, CBFB, CBS, CCDC28B, CCDC47, CCDC88C, CCL18, CD200, CD3E, CD9, CD99, CDK5RAP2, CDK5RAP3, CEBPB, COX19, CPEB1, CSH1, DIABLO, DOCK4, DOK3, EIF2B2, EIF3A, ELOVL1, EMC4, EPB41L4B, FAM110B, FBXO44, FEV, FGF16, FOS, FOXN1, FRMD7, FZD5, GNPNAT1, GORASP1, IFT122, IL17A, IL1R1, IL1RAP, IL26, INSRR, IRF2, ITPK1, JPH4, JUN, KARS1, KAT8, KCP, KRT10, LAMA3, LAMTOR4, LATS1, LCE1B, LHB, LIF, LIMK1, LRRC19, LSM10, LTA, LYZ, MAP1B, MAP2, MAP2K7, MAP3K13, MAPK3, MCPH1, MEF2A, MRPL47, MSX1, MTMR14, MUC4, MYH9, MYL4, MYO18A, N4BP1, NAB2, NDUFA10, NDUFB7, NEUROG3, NIBAN2, NOS3, NR4A3, NRARP, NRP1, OAZ2, OPRM1, OR2A7, OR2H2, OR51I2, OXT, PARVA, PAX6, PCID2, PCP4, PEX6, PIF1, PIWIL2, PJVK, PLA2G10, POFUT3, POLR3B, PRKAR2B, PRKCH, PRKDC, PRNP, PROC, PRPS1, PRSS56, PTPN11, RAD51B, RBP4, RCOR3, RHOA, RIOK1, RIPPLY3, ROBO3, RPP25, RPTOR, S100A12, S100A3, SCN10A, SCT, SEMA3E, SESN2, SFPQ, SHC1, SIRT6, SIX3, SLC25A31, SLC25A38, SLC25A46, SLC2A4RG, SLC30A10, SLC4A7, SMAD4, SMARCB1, SMPD3, SNTA1, SNX3, SNX6, SOD1, SOHLH1, SOX4, SPDYE21, SRC, SRGAP1, SSH1, SV2A, TAF1, TCN1, TEKT3, TERF1, TESC, TEX19, TFAP4, TGFB1, TGFBR3, TIA1, TIAL1, TLR8, TMEM222, TMEM70, TMEM9B, TMOD1, TMPRSS11F, TNF, TNFAIP3, TNFRSF1B, TPH1, TRAF6, TRIM41, TRMT61B, TRPV1, TTC5, TWIST1, TXN, U2AF1, UBA1, UBE2B, UCHL5, VPS25, WAS, WFS1, XRN1, ZNF10, ZNF260, ZNF655, ZNF804A, ZNRF1, ZNRF3, ZPR1

Column: mmc5.xlsx-h_all_v2022_1_Hs_symbols-Unnamed_759
Genes (210): ACD, ACTL6B, ADGRG1, AFAP1L2, AGTRAP, AHSG, AIFM1, ALDH8A1, ANKIB1, APOBEC1, ARHGEF28, ARNT, ARSB, ASIC1, ATP2A2, AZGP1, AZIN1, BNC2, BOD1, BRSK2, C1QBP, CAPRIN2, CARD14, CAVIN2, CBLL1, CCL19, CCNG1, CCR2, CD14, CD1D, CDC20, CEACAM1, CENPW, CFLAR, CHMP7, CHRNA9, CNOT11, CNOT4, CSH2, DBF4B, DGKZ, DSN1, EIF2AK4, EIF2B5, ENHO, EXOC1, FGD6, G6PD, GBF1, GET3, HACE1, HAUS4, HDAC9, HSP90B1, IFITM1, IFT122, IFT20, IFT56, IL11RA, IL18, IL1RAP, IL2RA, ILRUN, IQGAP1, IRAK1, IRF3, IRX4, ITPKA, JUNB, KCNB1, KCNH2, KCNQ5, KCTD8, KLF4, KRT38, LAT2, LCE1C, LGMN, LHX1, LIG4, LMAN1, LPIN3, LRP1, LZTS3, MAG, MAN1C1, MAP2K5, MAP6, MAP7D3, MAPK7, MARVELD3, MEF2C, MEIS3, MESP1, MEX3D, MICAL1, MICB, MOK, MSX2, MTDH, MXRA8, MYADM, MYH10, MYL5, NABP2, NAP1L2, NAPA, NCOA4, NDUFAB1, NDUFB8, NKX2-1, NME5, NOTCH1, NR2F2, NUGGC, OGDH, OPA1, OR51G1, OR52D1, OSM, P2RX1, PALM, PARD6A, PFKP, PHF23, PIH1D1, PITPNM2, PLAA, PLGRKT, PLP1, PMEL, POLR3E, PPP1CC, PPP1R1B, PRKCA, PRKCD, PRKN, PRORP, PROS1, PRPS2, PRRX1, PSEN1, PTGDR, PTPRD, QARS1, RAB11FIP1, RAD1, RCN1, RHNO1, RHOG, RHOH, RNASEH2C, RND1, RPL36A, RTBDN, S100A4, S100P, SAR1A, SCTR, SDHAF2, SEMA4A, SH3BGRL, SHH, SHISA5, SHISA7, SKI, SKIL, SLC11A1, SLC35F6, SLC4A8, SOCS1, SOD2, SOX9, SPDYE5, SRF, SRI, ST8SIA3, SUMO2, TAF9, TARM1, TCN2, TEAD2, TERF2, TEX14, TGFB2, THBD, THG1L, TMSB4X, TNF, TNFAIP3, TNFRSF12A, TNFRSF1B, TNFSF4, TRAF7, TRH, TRIM4, UBA7, UCHL1, USP27X, WDR12, WDR83, WFS1, WNT2, XRN1, ZBTB34, ZDHHC12, ZDHHC4, ZNF19, ZNF219, ZNF546

Column: mmc5.xlsx-h_all_v2022_1_Hs_symbols-Unnamed_760
Genes (207): ADAM22, AGRN, AGXT2, ANK2, ARFGAP2, ARHGEF2, ARSB, ASIC2, ASS1, ATG13, ATP23, ATP5IF1, B2M, BAG3, BEND3, BMAL2, BMP2, BMPR1A, BUB3, C1QB, CBX4, CCIN, CCL1, CCL2, CCL20, CD4, CDK5R1, CDK5RAP3, CDKL3, CDON, COL6A5, CPLANE2, CSHL1, CST7, CUL3, DACT1, DAPL1, DAZ4, DDRGK1, DEPDC1B, DHX32, DRAXIN, DSCC1, DYNC2H1, EIF2AK2, EIF2S2, EPN3, EXOC1, EXOC2, GET4, GKAP1, GPAA1, HASPIN, HERC2, HIP1R, IL12RB1, IL1RN, IL2RB, ILF3, INTS3, IRAK2, IRF4, IST1, ITPKB, JMJD8, JUND, KCNJ8, KCTD4, KLC2, KNSTRN, KRT18, KRT37, LAMA4, LCE1D, LIF, LLGL2, LMO1, LTA4H, LTBP3, MAFA, MAOB, MAP1LC3C, MAP4K2, MAPKAP1, MAPT, MBTD1, MED10, MIF, MSH2, MYDGF, MYH11, MYO18B, MYO1A, MYPOP, NAGK, NBN, NDUFB1, NDUFB9, NGB, NOTCH1, NOTCH2, NPR1, NR2C1, NRP1, NSD2, NSMCE3, ODAM, OMG, OR11H2, OR2S2, OR51T1, OR52H1, OSBP, P2RX3, P2RX7, PA2G4, PANK2, PARN, PAX7, PCBP3, PCK1, PCSK5, PDE5A, PGF, PLA2G2F, PLA2G4B, PNPLA2, POLR1B, POR, PPM1B, PPP2CA, PRKAG2, PRKCA, PRKCB, PRKCE, PRKCQ, PRKDC, PRKN, PROX1, PRPF39, PRPSAP1, PRR5L, PSD2, PSEN1, PSEN2, PTGDS, PTGES2, PTPRF, RAB8A, RAD51D, RELN, RET, RNF10, RPL4, S100A5, S1PR2, SEMA6A, SERPINA2, SERPINB3, SFRP1, SHOX2, SIAH2, SKIL, SLA, SLC25A38, SLC39A4, SLC4A9, SLC9D1, SNCA, SORL1, SOX10, SOX17, SPINK7, SPRTN, SRP54, ST6GAL1, STAC, STAM, STS, SYTL1, TATDN2, TBL1X, TESK1, TFPI, TGFBI, THBS1, TLR3, TMBIM6, TNF, TNFRSF4, TNKS2, TNNC2, TOLLIP, TRAF2, TRIP13, TRPC4, TYROBP, UBE2A, UBE3D, VDR, VSIG10, WNT3, YWHAE, YY2, ZFP36L1, ZNF20, ZNF208
